Paper: PMC11043510
Gene lists read by software from the paper's tables and supplementary files (Rummagene). Names were converted to human gene symbols, whatever the organism studied; row order is not kept.

Column: fimmu-15-1387197.nxml-Table_1-Gene
Genes (8): ACTA2, OGA, OGT, SMAD3, SMAD4, SMAD5, TIMP1, TIMP3
